Paper: PMC10126698
Source: Rummagene, which extracts columns of genes from supplementary tables. Genes are given as human symbols even where the study used another organism, and not in the table's order.

Column: sj-xlsx-1-cix-10.1177_11769351231167992.XLSX-Sheet2-Predicted_genes_for_SCLC
Caption: sj-xlsx-1-cix-10.1177_11769351231167992 – Supplemental material for Novel Biomarker Prediction for Lung Cancer Using Random Forest Classifiers  Click here for additional data file
Genes (13): ATF3, ATF6, BAK1, CDK4, CDK6, CDKN1A, DDB2, E2F3, FHIT, PDGFA, PDGFC, PDGFD, PIP5K1C
